Source: Rummagene, which extracts columns of genes from supplementary tables. Genes are given as human symbols even where the study used another organism, and not in the table's order.

Genes (2400): A2M AADAC AASS ABCA1 ABCA10 ABCA5 ABCA6 ABCA8 ABCA9 ABCB1 ABCB5 ABCC6 ABCC9 ABCD2 ABCG2 ABHD11 ABHD17C ABHD6 ABI3BP ABLIM1 ABLIM3 ABO ABRACL ABTB3 ACAA2 ACACB ACADL ACADS ACKR1 ACKR3 ACKR4 ACO1 ACOT7 ACSL1 ACSL4 ACSL5 ACSM3 ACSM5 ACSS2 ACSS3 ACTA2 ACTG2 ACTL8 ACVR1C ADAM12 ADAM19 ADAM33 ADAM8 ADAMDEC1 ADAMTS1 ADAMTS14 ADAMTS18 ADAMTS4 ADAMTS5 ADAMTS9 ADAMTSL2 ADAMTSL4 ADCK5 ADCY4 ADCY5 ADCYAP1R1 ADD3 ADGRA2 ADGRB2 ADGRD1 ADGRD2 ADGRF5 ADGRL2 ADGRL3 ADGRL4 ADH1A ADH1B ADH1C ADH4 ADHFE1 ADIPOQ ADM ADM2 ADRA1A ADRA2A ADRB1 ADRB2 AFAP1L1 AFAP1L2 AFP AGPAT2 AGR2 AGR3 AGTR1 AHNAK AIF1L AIFM2 AJM1 AK4 AK5 AKAP12 AKAP19 AKAP6 AKR1B15 AKR1C1 AKR1C2 AKR1C3 AKR7A3 AKT3 ALB ALDH1A1 ALDH1A2 ALDH1A3 ALDH1L1 ALDH2 ALDH3A1 ALDOC ALG3 ALKAL2 ALOX15B ALPK3 ALPL ALX4 ALYREF AMIGO2 AMOTL1 AMOTL2 AMPD1 AMY2B ANAPC11 ANGPT1 ANGPT4 ANGPTL1 ANGPTL2 ANGPTL4 ANGPTL5 ANGPTL7 ANGPTL8 ANK2 ANKRD22 ANKRD29 ANKRD35 ANKRD53 ANKRD65 ANLN ANO6 ANO9 ANPEP ANTKMT ANTXR2 ANXA1 ANXA3 ANXA8L1 ANXA9 AOC2 AOC3 AOX1 AP1M2 AP1S1 APBA1 APBB1IP APCDD1 APCDD1L APLP1 APOB APOBEC3B APOBR APOC1 APOD APOLD1 AQP1 AQP5 AQP7 ARAP3 ARC ARF1 ARFGAP1 ARHGAP10 ARHGAP11A ARHGAP20 ARHGAP24 ARHGAP26 ARHGAP31 ARHGAP36 ARHGAP39 ARHGAP40 ARHGEF15 ARHGEF16 ARHGEF28 ARHGEF37 ARHGEF4 ARHGEF40 ARHGEF6 ARID5A ARID5B ARL4A ARNT2 ARRB1 ARRDC1 ARRDC3 ARRDC4 ARTN ASCL2 ASF1B ASPA ASPH ASPM ASPN ASPNAT ASS1 ATAD2 ATF3 ATOH8 ATP13A4 ATP13A5 ATP1A2 ATP1B2 ATP2A3 ATP6AP1 ATP6V0B AUNIP AURKA AURKB AVPI1 AVPR1A AVPR2 B3GALT1 B3GNT3 B3GNT5 B4GALNT3 B4GALNT4 B4GALT3 BAALC BACH2 BASP1 BATF BAX BBC3 BBOX1 BCAS1 BCAS4 BCHE BCL2L12 BCL3 BCL6 BCL9 BEND5 BEND7 BGN BHLHE41 BHMT2 BICC1 BICDL1 BICDL2 BIK BIN1 BIRC5 BLM BMP2 BMP5 BMP6 BMP8A BMPER BMPR1B BMX BOC BOP1 BPIFB1 BRINP1 BRIP1 BSPRY BTNL9 BUB1 BUB1B C10orf90 C13orf46 C14orf180 C16orf89 C19orf12 C1GALT1C1L C1QTNF1 C1QTNF6 C1QTNF7 C1QTNF9 C1orf115 C1orf35 C21orf58 C2CD2 C2CD4B C3 C3orf52 C3orf80 C4BPA C6 C7 C8orf88 CA12 CA3 CA4 CA9 CAB39L CABLES2 CACFD1 CACHD1 CACNA1H CACNA2D1 CACNB3 CACNG1 CACNG4 CADM3 CALB2 CALCOCO1 CAMK2N2 CAMP CAMSAP3 CANT1 CAPG CAPN11 CAPN13 CAPN6 CAPN9 CAPS CAPSL CARD6 CASP14 CASQ2 CAT CAV1 CAV2 CAVIN1 CAVIN2 CBLC CBLN2 CBX2 CBX4 CBX7 CBX8 CCBE1 CCDC137 CCDC158 CCDC167 CCDC178 CCDC24 CCDC3 CCDC50 CCDC69 CCDC78 CCDC8 CCDC80 CCDC82 CCDC85A CCL11 CCL13 CCL14 CCL21 CCL23 CCL24 CCL28 CCM2L CCN1 CCN3 CCN4 CCN5 CCN6 CCNA2 CCNB1 CCNB2 CCND2 CCNE1 CCNE2 CCNF CCNO CCNP CCR4 CCR8 CCT3 CD200 CD209 CD24 CD248 CD300LG CD302 CD34 CD36 CDC14B CDC20 CDC25A CDC25C CDC45 CDC6 CDC7 CDCA2 CDCA3 CDCA4 CDCA5 CDCA8 CDH11 CDH13 CDH23 CDH5 CDK1 CDK5 CDKN1C CDKN2A CDKN2D CDKN3 CDNF CDO1 CDS1 CDT1 CEACAM5 CEACAM6 CEBPA CELF2 CELSR1 CELSR3 CEMIP CENPA CENPE CENPF CENPI CENPK CENPL CENPM CENPU CENPW CENPX CEP112 CEP126 CEP55 CEP68 CERS2 CES1 CFAP45 CFB CFD CFH CFI CFL1 CFL2 CGA CGN CHAF1B CHEK1 CHL1 CHPF CHRDL1 CHST1 CHST3 CHST9 CHTF18 CIB3 CIDEA CIDEC CILP2 CIMAP1C CIMIP2B CIP2A CIT CKAP2 CKAP2L CKMT2 CKS2 CLCA2 CLCA4 CLDN11 CLDN19 CLDN3 CLDN4 CLDN5 CLDN7 CLDN8 CLEC10A CLEC11A CLEC14A CLEC1A CLEC3A CLEC3B CLEC5A CLGN CLIC2 CLIC5 CLIP4 CLMP CLPSL1 CLPSL2 CLSPN CLU CLXN CMA1 CMTM7 CMYA5 CNGA1 CNIH2 CNN1 CNR1 CNRIP1 CNTFR CNTN1 CNTNAP2 CNTNAP3 COA6 COBLL1 COL10A1 COL11A1 COL12A1 COL14A1 COL17A1 COL1A1 COL1A2 COL25A1 COL3A1 COL4A6 COL5A1 COL5A2 COL6A6 COMP COMTD1 COPE CORO2A CORO2B COX6C COX7A1 COXFA4L3 CP CPA1 CPAMD8 CPE CPED1 CPM CPNE7 CPNE8 CPS1 CPXM2 CRABP1 CRABP2 CRACD CRB3 CREB3L1 CREB3L4 CREB5 CRHBP CRIM1 CRISPLD1 CRTAC1 CRY2 CRYAB CRYBG3 CSF3 CSN1S1 CSRNP1 CSRNP3 CSRP1 CST1 CST2 CST4 CST5 CST6 CSTA CTF1 CTHRC1 CTNNAL1 CTSD CTSG CTTNBP2 CTXN1 CX3CL1 CX3CR1 CXCL1 CXCL10 CXCL11 CXCL12 CXCL13 CXCL14 CXCL2 CXCL3 CXCL9 CXCR4 CYB561 CYBRD1 CYGB CYP11A1 CYP26B1 CYP2U1 CYP39A1 CYP4F22 CYP7B1 CYRIA CYSRT1 CYTL1 CYYR1 DAAM2 DAB2IP DACT2 DBNDD1 DCAF13 DCDC2 DCLK1 DCN DCTPP1 DDIAS DDR2 DDX39A DEFB1 DEFB132 DEGS2 DENND2A DEPDC1 DEPDC1B DEPP1 DES DGAT2 DHRS3 DIAPH3 DIO1 DIPK1A DIPK2B DIRAS3 DIXDC1 DKK3 DLC1 DLG3 DLGAP5 DLK1 DLK2 DMD DMGDH DMRT2 DMTN DNA2 DNAAF9 DNAJB4 DNAJC1 DNAJC12 DNASE1L3 DOC2B DOCK11 DOK7 DONSON DOP1B DPP3 DPP4 DPT DPY19L2 DPYD DPYSL2 DQX1 DRAP1 DRD2 DSC1 DSC3 DSCC1 DSEL DSG1 DSG3 DST DTL DTX1 DUSP1 DUSP6 DYNC2I2 E2F1 E2F2 E2F7 E2F8 EBF1 EBF2 EBF3 EBP ECHDC1 ECHDC3 ECM1 ECM2 ECRG4 ECSCR ECT2 EDA2R EDN1 EDN2 EDN3 EDNRB EEF1A2 EEF1AKMT4 EEIG1 EEPD1 EFEMP1 EFNA3 EFNA4 EFNA5 EFNB3 EGF EGFLAM EGFR EGLN3 EGR1 EGR2 EGR3 EHBP1 EHD2 EIF3L ELF5 ELMOD3 ELOB ELOVL3 EMC9 EMCN EME1 EMILIN2 EMILIN3 EMP1 ENPP2 ENTPD8 ENTREP1 EOGT EPAS1 EPB41L2 EPB41L4B EPCAM EPDR1 EPHA2 EPHA4 EPHB1 EPHB6 EPN3 EPS8 EPS8L1 EPYC ERBB2 ERBB3 ERCC6L ERG ERP27 ERRFI1 ESAM ESCO2 ESM1 ESPL1 ESPN ESRP1 ESRP2 ETNK2 ETS2 ETV1 ETV5 ETV7 EVA1C EVC2 EVL EVPL EXO1 EXOSC4 EYA2 EZH1 EZH2 EZR F10 F12 F13A1 F2RL2 F3 F7 F8 FABP4 FABP5 FABP7 FADS2 FADS3 FAM107A FAM110A FAM110D FAM111B FAM124A FAM13A FAM13C FAM149A FAM162B FAM171A1 FAM180A FAM180B FAM184A FAM3B FAM3D FAM43A FAM89A FANCA FANCD2 FANCI FAP FAT1 FAT2 FAT4 FAXDC2 FBLN1 FBLN2 FBLN5 FBN2 FBXL16 FBXL19 FBXL6 FBXO32 FCER1A FCGR1A FCGR3A FDCSP FEN1 FERMT1 FERMT2 FEZ1 FFAR4 FGD3 FGD4 FGD5 FGF1 FGF10 FGF2 FGF7 FGFBP1 FGFBP2 FGFR1 FGFR3 FGL2 FHL1 FHL5 FHOD3 FIGN FILIP1L FKBP10 FKBP4 FLAD1 FLI1 FLNC FLRT2 FLT4 FLVCR1 FLYWCH2 FMNL2 FMO1 FMO2 FMOD FN1 FNDC1 FNDC10 FNDC4 FOLR1 FOLR2 FOS FOSB FOXA1 FOXC1 FOXI1 FOXJ1 FOXM1 FOXN3 FOXO1 FOXO4 FOXO6 FOXP3 FOXS1 FREM1 FRMD1 FRMD3 FSIP1 FSTL1 FUT2 FXYD6 FZD4 FZD7 G0S2 GABARAPL1 GABRD GABRE GABRP GADD45G GALE GALNT15 GALNT16 GALNT6 GALNT7 GAS1 GAS7 GATA3 GBE1 GBP5 GCNT4 GDF10 GDF15 GDPD5 GEM GFAP GFER GFOD1 GFRA2 GFUS GGCT GGTA1 GHR GIMAP1 GIMAP6 GIMAP7 GIMAP8 GINS1 GINS2 GINS4 GIPC2 GJB2 GLDN GLP2R GLRA3 GLYAT GLYATL2 GNAI1 GNAL GNG11 GNG13 GNG2 GNG7 GOLGA8A GOLM1 GOLT1A GP2 GPAM GPAT3 GPBAR1 GPC3 GPD1 GPER1 GPIHBP1 GPLD1 GPM6B GPR143 GPR146 GPR160 GPR17 GPR34 GPR68 GPRASP1 GPRASP2 GPRC5A GPRC5B GPRIN1 GPX2 GPX3 GRAMD1A GRAMD2A GRAMD2B GREM2 GRHL2 GRIA4 GRK3 GRK5 GSN GSPT2 GSTA1 GSTM2 GSTM5 GTF2IRD1 GTSE1 GUCY1A1 GULP1 GYG2 GYPC H1-2 H2AC11 H2AC13 H2AC20 H2AC25 H2AC6 H2AC8 H2AX H2AZ1 H2BC11 H2BC12 H2BC17 H2BC21 H2BC26 H2BC4 H2BC5 H2BC6 H2BC7 H2BC8 H2BC9 H3C10 H4C12 H4C4 H4C5 H4C8 H4C9 HAAO HABP4 HADH HAGHL HAS3 HASPIN HBA1 HBA2 HBB HBEGF HCAR1 HCAR2 HCAR3 HDGF HELLS HEPACAM HEPACAM2 HES6 HEY2 HGH1 HID1 HIF3A HJURP HLF HMGA1 HMGB3 HMGCS2 HMMR HNRNPAB HOXA10 HOXA2 HOXA3 HOXA5 HOXA6 HOXA7 HOXA9 HOXB13 HOXC10 HOXC11 HOXC12 HOXC13 HOXD4 HPD HPN HPRT1 HPSE2 HRCT1 HS3ST4 HS6ST3 HSD11B1 HSD17B11 HSD17B13 HSD17B6 HSD17B7 HSH2D HSPA12B HSPA6 HSPB1 HSPB6 HSPB7 HSPB8 HSPE1 HTR2A HYAL1 HYCC1 IBSP ICAM2 ID1 ID4 IDH2 IER3 IER5L IFFO2 IFI6 IGF1 IGF2BP2 IGFALS IGFBP1 IGFBP6 IGFL3 IGSF1 IGSF10 IGSF9 IKBKE IL11RA IL17B IL17RD IL1R1 IL20 IL20RA IL21R IL33 IL34 IL4I1 IL6 IL6R ILDR1 INHBA INHBB INKA2 INMT INPP1 INSYN2A INSYN2B INTS6L INTS7 IQANK1 IQCN IQGAP3 IQSEC3 IRAG1 IRAK3 IRF7 IRS1 IRS2 IRX1 IRX5 IRX6 ISG15 ISM1 ITGA1 ITGA6 ITGA7 ITGA9 ITIH2 ITIH5 ITM2A ITPKA ITPR1 ITPRIPL1 ITSN1 JADE1 JAM2 JAM3 JCHAIN JPH2 JPT1 JPT2 JTB JUN KANK1 KANK3 KANK4 KAT2B KCNAB1 KCNB1 KCNC4 KCNE4 KCNF1 KCNH8 KCNIP2 KCNJ11 KCNJ16 KCNJ2 KCNJ3 KCNJ8 KCNK1 KCNK15 KCNK2 KCNK6 KCNMB1 KCTD12 KCTD14 KDF1 KDR KIF11 KIF14 KIF15 KIF18A KIF18B KIF20A KIF22 KIF23 KIF24 KIF26A KIF26B KIF2C KIF4A KIFC1 KIFC2 KIRREL1 KISS1R KIT KL KLB KLF10 KLF11 KLF15 KLF2 KLF4 KLF5 KLF6 KLF8 KLF9 KLHDC1 KLHDC9 KLHL13 KLHL21 KLHL29 KLHL30 KLHL31 KLHL35 KLK10 KLK11 KLK4 KLK5 KLK6 KLK7 KLK8 KNL1 KNSTRN KPNA2 KREMEN2 KRT14 KRT15 KRT16 KRT17 KRT18 KRT19 KRT5 KRT6B KRT8 KY L3MBTL4 LAGE3 LAMA2 LAMA3 LAMA4 LAMB3 LAMC1 LAMC2 LAMP5 LAMTOR2 LARP6 LCA5 LDB2 LDHB LDHD LDLRAD2 LEF1 LEP LEPR LGALS12 LGALS3 LGI4 LGR4 LGR6 LHFPL6 LHX6 LIFR LIG1 LILRB5 LIMCH1 LIMD2 LIMS2 LINGO1 LIPE LIX1L LLGL2 LMNB1 LMNB2 LMO2 LMO3 LMOD1 LONRF3 LOXL1 LOXL4 LPAR1 LPAR2 LPAR6 LPCAT1 LPCAT2 LPIN1 LPL LRFN1 LRFN5 LRG1 LRIG3 LRP1 LRP4 LRRC15 LRRC2 LRRC45 LRRC46 LRRC56 LRRC59 LRRC70 LRRC73 LRRC8C LRRN3 LRRN4CL LRRTM2 LSM4 LSR LTB LTBP2 LTBP4 LTF LURAP1 LUZP2 LVRN LYNX1 LYPD3 LYVE1 MAB21L1 MAB21L4 MACROH2A1 MAD2L1 MAF MAFF MAGED2 MAL2 MAMDC2 MAML2 MANEAL MANF MAOA MAOB MAP1B MAP1LC3C MAP2 MAP2K6 MAP3K20 MAP3K5 MAP3K8 MAP7D3 MAPK15 MAPK8IP2 MARCKSL1 MARCO MASP1 MATN2 MATN3 MAZ MB MBNL2 MBOAT2 MBOAT7 MCAM MCM10 MCM2 MCM4 MCRIP2 MDFIC MDK ME1 ME3 MECOM MEDAG MEF2C MEIS2 MELK MEOX1 MEOX2 MEST MET METRN METTL26 MEX3A MFAP2 MFAP4 MFAP5 MFGE8 MGAM2 MGARP MGAT3 MGLL MGP MGST1 MICAL2 MICU3 MID1 MIEN1 MISP MISP3 MITF MKI67 MLPH MLXIPL MMD MME MMP1 MMP10 MMP11 MMP13 MMP14 MMP27 MMP28 MMP3 MMP7 MMP9 MMRN1 MMRN2 MOB3B MOCS1 MPDZ MPPED2 MPZ MRAP2 MRAS MRC1 MRGPRF MRGPRX3 MROH6 MRPL12 MRPL13 MRPL14 MRPS12 MRPS34 MS4A15 MSMB MSRA MSRB3 MST1R MT1A MT1E MT1M MT1X MTARC1 MTFR2 MTHFD2 MTURN MUC1 MUC15 MUCL1 MX1 MXD3 MXI1 MXRA7 MYB MYBL1 MYBL2 MYBPC1 MYC MYCBP2 MYCT1 MYEOV MYH11 MYL7 MYL9 MYLK MYMX MYOC MYOM1 MYOM2 MYRIP MYZAP MZT2A MZT2B N4BP2L1 N4BP3 NAALAD2 NACAD NACC1 NAP1L2 NAT1 NAT14 NATD1 NAV2 NAXE NCALD NCAM1 NCAPG NCAPH NCMAP NCOA7 NDC80 NDN NDNF NDRG2 NECAB1 NECAB3 NECTIN2 NECTIN3 NECTIN4 NEDD9 NEIL3 NEK2 NELL2 NES NEURL1 NEUROG2 NEXN NFASC NFAT5 NFIB NFIL3 NFIX NFKBIE NFKBIZ NGFR NHERF1 NIBAN1 NICOL1 NIPSNAP3B NKAIN1 NKAPL NLGN4X NLRP1 NMB NME1 NME3 NMNAT2 NMRAL1 NMT2 NMU NMUR1 NNAT NOTCH4 NOVA1 NPNT NPR1 NPR2 NPR3 NPW NPY1R NPY2R NPY5R NR2F1 NR2F6 NR3C1 NR3C2 NR4A1 NR4A3 NR5A2 NRG1 NRG2 NRIP2 NRN1 NRP1 NSG1 NT5E NTF4 NTHL1 NTN4 NTRK2 NTRK3 NTS NUAK2 NUDT16L1 NUDT7 NUF2 NUP210 NUPR2 NVL NXPH4 OAS1 OAS2 OAS3 OASL OCIAD2 OGFRL1 OGN OIP5 OLFM4 OLFML1 OLFML2A OLFML2B OLR1 OMD OPRPN OR2B6 ORC1 ORC6 ORM1 OSBPL1A OSCAR OSR1 OVCH2 OVOL2 OXGR1 OXTR P2RY12 P2RY14 P3H2 P3H4 P4HA3 PACC1 PACRG PACSIN1 PAFAH1B3 PAGR1 PAK3 PAK4 PAK5 PALM PALM2AKAP2 PALMD PAMR1 PAQR4 PAQR6 PARD3B PARD6B PARM1 PARP1 PARVA PAXX PBK PC PCCA PCDH18 PCDH19 PCDH9 PCDHB4 PCDHGA2 PCDHGB7 PCDHGC3 PCK1 PCLAF PCNA PCNX1 PCOLCE2 PCSK5 PDE11A PDE1B PDE1C PDE2A PDE3B PDE5A PDE7B PDE9A PDGFA PDGFD PDGFRA PDGFRL PDIA4 PDK4 PDLIM3 PDLIM4 PDRG1 PDZD2 PDZD4 PDZRN3 PEAR1 PECAM1 PEG3 PELI1 PELI2 PENK PER1 PER2 PFDN2 PFDN6 PFKFB1 PFKFB3 PFKFB4 PGAP4 PGAP6 PGM1 PGM5 PGP PHKG1 PHLDA2 PHLDB1 PHLDB2 PHYHD1 PHYHIP PI15 PI16 PI3 PID1 PIERCE1 PIGQ PIGR PIK3C2G PIK3R1 PIMREG PIP PIP5K1B PITX1 PKD2 PKDCC PKIA PKIB PKMYT1 PKP1 PKP3 PLA2G2A PLA2G4A PLA2R1 PLAAT3 PLAAT5 PLAC1 PLAC9 PLAGL1 PLAUR PLCH2 PLCXD3 PLD1 PLEK2 PLEKHA4 PLEKHH2 PLEKHM3 PLIN1 PLIN2 PLIN4 PLK1 PLK4 PLN PLP1 PLPP1 PLPP3 PLPP4 PLPPR1 PLS3 PLSCR4 PLTP PLXNA4 PM20D2 PMAIP1 PNMA8B PNMA8C PNPLA2 PNPLA7 POC1A PODN PODXL2 POLE2 POLQ POLR3K POPDC1 POSTN POU2AF3 POU6F1 PPARA PPARG PPDPF PPEF1 PPL PPM1J PPP1CA PPP1R12B PPP1R14A PPP1R14B PPP1R14C PPP1R15A PPP1R16B PPP1R1A PPP1R1B PPP1R35 PPP1R37 PPP2R1B PPP2R2C PPP4C PRAME PRELP PREX2 PRG4 PRICKLE2 PRIMA1 PRKAR2B PRKCA PRKD1 PRKN PRLR PRNP PROM1 PROM2 PROS1 PROX1 PRR11 PRR15 PRR15L PRR19 PRR36 PRR7 PRRG1 PRRG3 PRRT3 PRRT4 PRSS22 PRSS8 PRUNE2 PRX PSME2 PSMG3 PSRC1 PTCH1 PTCH2 PTCHD1 PTGER3 PTGER4 PTGFR PTGIS PTGS2 PTH1R PTHLH PTK6 PTN PTPN14 PTPN21 PTPRB PTPRM PTPRZ1 PTTG1 PTX3 PVALB PXDC1 PYCARD PYCR1 PYCR3 PYDC1 PYGM PYROXD2 QKI RAB11FIP4 RAB17 RAB19 RAB25 RAB26 RAB31 RAB3A RAB6B RAB7B RABEP2 RABIF RAC3 RACGAP1 RAD51 RAD51AP1 RAD54L RAI2 RAMP1 RAMP2 RAPGEF3 RARB RARRES1 RARRES2 RASD1 RASGRF2 RASIP1 RASL10A RASL11A RASL12 RASSF6 RASSF7 RASSF9 RBBP8NL RBMS2 RBMS3 RBP4 RBP7 RBPMS RBPMS2 RCAN1 RCAN2 RCBTB2 RCC1 RDH5 RDM1 RECK RECQL4 REEP4 RELN RERGL RET RETSAT RFC4 RGCC RGL1 RGMA RGN RGS2 RGS4 RGS5 RGS6 RHBDL1 RHOJ RHOQ RHOU RHOXF1 RHPN1 RIBC2 RIC3 RILP RIMS3 RIMS4 RIPPLY3 RMI1 RMI2 RNASE1 RNASE7 RND1 RND3 RNF125 RNF128 RNF145 RNF150 RNF157 RNF180 RNF186 RNF223 RNF39 RNFT2 ROBO3 ROBO4 ROGDI ROPN1 ROPN1B ROR1 RPL39L RPS6KA2 RPS6KA3 RPUSD1 RRAD RRAGD RRAS2 RRM2 RSAD2 RSPH1 RSPO1 RSPO3 RTKN RTKN2 RTL5 RUNDC3B RUNX1T1 RUSC1 RXRG RYR3 S100A11 S100A14 S100A4 S100A7 S100B S100P S1PR1 SAA1 SAA2 SAA4 SAC3D1 SACK1D SACK1H SACS SALL4 SAMD1 SAMD10 SAMD11 SAMD4A SAMD5 SAPCD2 SASH1 SATB1 SAV1 SBK1 SCARA5 SCGB1D2 SCGB2A2 SCGB3A1 SCN2B SCN3A SCN3B SCN4A SCN4B SCN7A SCT SCUBE3 SCX SDC1 SDF2L1 SDS SDSL SECTM1 SELENOP SELP SEMA3A SEMA3C SEMA3D SEMA3E SEMA3G SEMA5A SEMA6A SEMA6D SEPHS2 SEPTIN10 SERINC2 SERPINB5 SERPINE1 SERPINF1 SERPING1 SESN3 SEZ6L2 SFRP1 SGCB SGCE SGCG SGK1 SGK2 SGO1 SGO2 SH3BGRL2 SH3D19 SH3RF2 SHANK3 SHCBP1 SHE SHISA3 SHROOM4 SIAH2 SIK2 SIM2 SIPA1L3 SIRPA SIX2 SIX4 SKA1 SKA3 SKAP2 SLAIN1 SLC10A6 SLC12A8 SLC13A2 SLC14A2 SLC16A11 SLC16A12 SLC16A3 SLC16A6 SLC16A7 SLC17A7 SLC19A3 SLC1A3 SLC20A1 SLC22A3 SLC24A2 SLC25A22 SLC25A27 SLC25A39 SLC26A3 SLC27A6 SLC28A3 SLC29A4 SLC2A1 SLC2A12 SLC2A4 SLC30A8 SLC33A2 SLC34A2 SLC35A2 SLC35F3 SLC35G2 SLC37A1 SLC38A5 SLC39A11 SLC39A4 SLC44A4 SLC4A4 SLC50A1 SLC52A2 SLC52A3 SLC5A1 SLC60A1 SLC6A14 SLC6A9 SLC7A10 SLC7A3 SLC7A5 SLC9A9 SLIT2 SLIT3 SLPI SMAD9 SMC4 SMIM10 SMIM10L2A SMIM10L2B SMIM22 SMIM29 SMIM3 SMKR1 SMOC1 SMS SMYD1 SMYD3 SNCA SNCAIP SNCG SNORC SNRNP25 SNRPB SNRPE SOBP SOCS2 SOCS3 SOD3 SORBS1 SORBS2 SORD SOSTDC1 SOX10 SOX12 SOX17 SOX5 SOX7 SPAAR SPAG1 SPAG5 SPARCL1 SPART SPATA18 SPC24 SPC25 SPDEF SPDYC SPEF1 SPHKAP SPINT1 SPINT2 SPNS2 SPP1 SPRY1 SPRY2 SPTBN1 SPX SQLE SRMS SRPX SSPN SSTR1 SSX2IP ST14 ST6GALNAC1 ST6GALNAC3 ST8SIA2 STAB2 STAC STAC2 STAP2 STARD10 STARD9 STAT5A STAT5B STEAP1 STEAP4 STIL STMN1 STMND1 STON1 STOX2 STRBP STS STUM STX11 STX19 STX1A STXBP1 STXBP2 STXBP6 SULF1 SULT1C4 SUSD3 SUSD4 SV2B SVEP1 SYCE3 SYN2 SYNDIG1 SYNE1 SYNE3 SYNE4 SYNGR2 SYNGR3 SYNM SYNPO SYNPO2 SYT13 SYT8 TAC1 TACC1 TACC3 TACR1 TAGLN TAL1 TAMALIN TAT TBC1D4 TBX15 TBX18 TCEAL2 TCEAL5 TCEAL7 TCF15 TCF7L1 TCF7L2 TCN1 TCN2 TCP11L2 TDO2 TDRD10 TEAD1 TEDC2 TEF TEK TENM2 TESC TESMIN TF TFAP2A TFF1 TFF3 TFPI TFPI2 TFPT TFR2 TGFBR2 TGFBR3 THBD THOC6 THRA THRB THRSP THSD1 THSD7B TICRR TIE1 TIMELESS TIMM17A TIMM17B TIMP1 TIMP3 TIMP4 TINAGL1 TINCR TIPARP TJP3 TK1 TLCD1 TLCD2 TLE4 TLL1 TLN2 TLR3 TLR4 TM4SF18 TMC4 TMCC3 TMED3 TMEM100 TMEM121 TMEM125 TMEM132A TMEM132C TMEM141 TMEM145 TMEM170B TMEM178A TMEM184A TMEM213 TMEM220 TMEM238 TMEM252 TMEM255A TMEM273 TMEM35A TMEM37 TMEM47 TMEM54 TMEM63B TMEM63C TMEM71 TMEM79 TMEM88 TMEM9 TMEM97 TMOD1 TMOD2 TMPRSS2 TMT1A TMTC1 TNFRSF10D TNFRSF12A TNFRSF18 TNFSF4 TNMD TNN TNNT1 TNNT3 TNS1 TNS2 TNS4 TNXB TOMM40 TONSL TOP2A TP53AIP1 TP63 TPD52 TPM2 TPM3 TPPP TPPP3 TPRN TPX2 TRABD2B TRAF2 TRAF4 TRARG1 TRDN TRIB3 TRIM11 TRIM2 TRIM29 TRIM59 TRIP13 TRMT9B TRNP1 TROAP TRPC1 TRPC6 TRPS1 TSEN54 TSHZ2 TSLP TSPAN1 TSPAN13 TSPAN2 TSPAN7 TSPAN8 TSTD1 TTC28 TTC39A TTK TTLL12 TTYH1 TTYH3 TUB TUBA1C TUBA3D TUBB2B TUBB6 TUBG1 TUFT1 TWIST1 TWIST2 TXNIP TYMP TYMS TYRO3 UBE2C UBE2S UBE2T UGP2 UGT2B11 UGT2B28 UGT8 UHRF1 UNC5B UQCC2 USHBP1 USP53 UST UTRN VAMP8 VAV2 VAV3 VCAN VEGFD VGLL1 VGLL3 VIM VIT VLDLR VSIG2 VSIR VSTM2A VSTM2L VSTM4 VWA5A VWF WASF3 WDR62 WDR76 WDR86 WIF1 WLS WNT11 WNT7B WSCD1 WSCD2 XDH XG XPNPEP2 XRCC2 YAP1 YBX3 YDJC YIF1B ZBTB12 ZBTB16 ZC3H12C ZCCHC24 ZDBF2 ZDHHC12 ZDHHC2 ZEB2 ZFP36 ZFP36L2 ZG16B ZMYND10 ZNF106 ZNF239 ZNF296 ZNF334 ZNF366 ZNF367 ZNF385D ZNF423 ZNF462 ZNF467 ZNF471 ZNF502 ZNF521 ZNF552 ZNF608 ZNF662 ZNF677 ZNF703 ZNF727 ZWINT
Column: aging-16-205370-s004.xlsx-Supplement_Table_3-Supplementary_Table_3_Differentially_expressed_genes_n_2401

Paper: PMC10817385 (part 2 of 2)
